Paper: PMC2780459
Gene lists read by software from the paper's tables and supplementary files (Rummagene). Names were converted to human gene symbols, whatever the organism studied; row order is not kept.

Column: 1755-8794-2-65-S2.doc-0-Symbol
Caption: 186 genes, 150 were up-regulated and 36 were down-regulated (Figure 1A and "Additional File **2**)  Additional file 2Genes with significant differential expression in sinonasal adenocarcinomas, identified by two-class comparison  Click here for file
Genes (153): ABCB4, ACAA2, ACSL5, ACTN2, ADRM1, AFF4, AHNAK, AIMP2, AKR1C1, ANXA4, ARPC1B, ATP10A, ATP6V0B, ATP7B, AZIN1, BAX, BCO2, BUB3, CAP1, CASP6, CBX3, CCL20, CCT5, CCT6A, CD164, CD28, CD59, CDK5RAP3, CEACAM8, CFL1, CHCHD2, CKLF, CKS1B, CKS2, CLIC1, CLSTN3, CLU, COL4A1, COL5A2, CRYAB, CSRP2, CTNNAL1, CYCS, DDOST, DGUOK, DTYMK, EFNA1, EIF4E2, ELOC, ENO1, FBLN1, FXYD1, GAPDH, GLO1, GMPS, GNG5, GPI, GPX1, H2AZ2, HDAC1, HMGB1, HSD17B11, HSPD1, IFRD2, ITGA8, ITGB1, ITGB4, JUN, KDELR2, KRT5, LAMC1, LDHA, LGALS4, LGMN, LILRA1, LSM4, LTAP1, LYPLA1, MAN2A1, MAP3K6, MARCKS, MCM6, MIF, MRPL13, MRPL3, MRPS35, MRPS5, MYCN, MYO18A, NFIB, NT5C3A, NUTF2, OAS1, PAICS, PAPSS2, PCNA, PDCD10, PDCD6, PDGFA, PDGFRA, PDIA4, PGK1, PLA2G5, PLEKHB2, PLIN2, PLK2, PLPP3, PNISR, POMP, PPIA, PREP, PRKG1, PSMA1, PSMA2, PSMA5, PSMA7, PSMD14, PTN, RALY, RAN, RFC4, RHEB, RIPK2, S100A2, SEMA3F, SERF2, SMAD1, SMS, SNRPB, SOD1, SRI, SRP9, STMN1, SUMO1, SUMO3, SYNGR3, TBCD, TCFL5, TF, TGFBI, TMEM126B, TOP2A, TPI1, TPM3, TUBA1B, TUSC3, UBE2V2, XPO1, XRN2, YWHAB, YWHAH, YWHAZ, ZC3H15

Column: 1755-8794-2-65.nxml--Gene_Symbol
Caption: 186 genes, 150 were up-regulated and 36 were down-regulated (Figure 1A and "Additional File **2**)  Top 59 genes differentially expressed in sinonasal adenocarcinomas after two-class comparison analysisLGALS4ACS5COL4A1JUNCEACAM8ADFPCCL20TGFBICOL5A2SRIANXA4LDHASTMN1PLEKHB2MRPL13HSPD1YWHAZACAA2MRPS35PCNACKS2TPM3DHRS8CASP6PAPSS2ENO1CKLFARPC1BPPIACLIC1CYCSXRN2PSMA7TEBPCBX3CKS1BMYCNCLUS100A2AKR1C1PPAP2BCSRP2FBLN1CRYABPTNTFSEMA3FKRT5PLK2NFIBPDGFRAMADH1
Genes (51): ACAA2, ACSL5, AKR1C1, ANXA4, ARPC1B, CASP6, CBX3, CCL20, CEACAM8, CKLF, CKS1B, CKS2, CLIC1, CLU, COL4A1, COL5A2, CRYAB, CSRP2, CYCS, ENO1, FBLN1, HSD17B11, HSPD1, JUN, KRT5, LDHA, LGALS4, MRPL13, MRPS35, MYCN, NFIB, PAPSS2, PCNA, PDGFRA, PLEKHB2, PLIN2, PLK2, PLPP3, PPIA, PSMA7, PTN, S100A2, SEMA3F, SMAD1, SRI, STMN1, TF, TGFBI, TPM3, XRN2, YWHAZ
